Paper: PMC10802757
Source: Rummagene, which extracts columns of genes from supplementary tables. Genes are given as human symbols even where the study used another organism, and not in the table's order.

Column: media-1.docx-3-; media-1.docx-4-mtDNA_region; media-1.docx-5-mtDNA_region; media-1.docx-6-Gene_region; media-1.docx-7-Gene_region; and 44 more
Genes (13): MT-ND6, MT-CO2, MT-CO3, MT-ND5, MT-ATP6, MT-ND4, MT-ND2, MT-ND1, MT-ND4L, MT-ND3, MT-CYB, MT-CO1, MT-ATP8
